Paper: PMC6410507
Gene lists read by software from the paper's tables and supplementary files (Rummagene). Names were converted to human gene symbols, whatever the organism studied; row order is not kept.

Column: 12199_2019_Article_771.nxml--Population
Caption: ACE gene showed a low exposure-gene effect on essential hypertension with interaction indices (Table **5**)  Review for interaction of gene and smoking on hypertensionACEKCNJ11CYP4A11LOC729336LRP1BLRP2FLJ45964CNTN4MECOMPRKG2GYPA-KRT18P51RPS6KA2PPP1R3A-FOXP2COLEC10-MAL2TRAPPC9ADARB2OPCMLCACNA2D4SACS-TNFRSF19FRYGPC5-GPC6LOC730007NRXN3HERC2P6CYB5BZSWIM7CDH19-DSELMN1LOC200810GRB10NEDD8TTYH2
Genes (10): ARHGAP42, C2orf80, CLGN, CSK, EPHA6, MGAT4D, MKLN1, SCOC, TENM4, UST

Column: 12199_2019_Article_771.nxml--Gene
Genes (21): ACE, ADARB2, CACNA2D4, CNTN4, CYB5B, CYP4A11, FRY, GRB10, KCNJ11, LRP1B, LRP2, MECOM, MN1, NEDD8, NRXN3, OPCML, PRKG2, RPS6KA2, TRAPPC9, TTYH2, ZSWIM7
